Paper: PMC8783094
Gene lists read by software from the paper's tables and supplementary files (Rummagene). Names were converted to human gene symbols, whatever the organism studied; row order is not kept.

Column: main.nxml--gene
Caption: with ROS/RNS production, redox signaling, and antioxidant defense was analyzed in our data set (**Table 4**)  Correlation of ROS-related proteins. Given are genes and protein names of ROS-related and antioxidant proteins positively (left) and negatively (right) correlating to H2O2 IC25 values. Genes with Spearman r correlations of >0.40 and <-0.40 are marked in greyNOS2GPX7GSTCDGSTA7PGSTM5GSTM2GPX6TXN2GSTM2P1GSTTP1TXNDC3NOX1GSTTP2NOX3NOX4NOS3TXNDC16TXNL4ANOS1TXNDC8PRDX2SOD1TXNL1ENOX1NOX5CATGSTA3TXNDC2TXNDC17GSTO1GSTA2TXNDC15GSTM1
Genes (121): PVRIG, MKI67, KIF2C, CMTM3, SLAMF6, MCM6, OPRL1, JAM2, TACC3, NCAPD2, WASF1, MCM3, HNRNPU, ANKRD36B, CTSC, MCM10, BUB1B, NEUROG2, PARVG, NASP, CSRNP3, PLK1, CENPO, SIRPB1, SLC6A13, WDR62, AGAP2, ARHGAP11A, PTGR3, SRSF11, PARP1, HNRNPA3, MYO1G, TSPYL4, MEX3B, DACT3, HNRNPA2B1, MAP3K4, DBF4B, GMNN, WDR82, CCDC77, ITPRIPL1, E2F7, GTF3C3, FANCM, SPC25, RGS9, NARF, ANXA6, H2BW2, MPO, NKG7, SRSF1, DNMT1, RNASE2, GPSM3, CD69, CEBPE, NRXN2, ZKSCAN3, HNRNPD, FRYL, UHRF1, WRAP53, KIFC1, TYMS, HIC1, FANCG, ARID3B, SPC24, LMNB1, CCL3, SOX12, CORO1A, XRCC2, LAIR2, TRAIP, TUBB, GPR183, CKS2, PIF1, GCDH, TSHZ1, ACIN1, BTK, FHOD1, TNFRSF8, CCNC, RAD54L2, ZNF519, CYTH1, TPM3, FMNL3, SRSF3, ELAVL1, PTPRC, CCDC136, ANKRD20A1, PTGIR, CHAF1A, LSM2, LIX1L, CLSPN, ING3, MXD3, ATP6V1G2, TLE4, LCORL, PKHD1L1, KBTBD8, CD53, ADORA2A, DTL, MYBL2, TERT, PLK4, ZNF273, CENPU, EXO1, PDXP

Column: main.nxml--gene_1
Genes (121): BMP2K, RBM10, TAGAP, SMAP2, SAP30, PURG, IL10RA, ZC4H2, P2RY10, DOT1L, FANCD2, UBE2T, MCM7, HMGB2, SF3B1, PSMC2, RGS1, RBM14, POC1A, MND1, DNAJC9, CBX2, POLE2, ABCD2, PTPN7, IL12RB1, FRMD4A, LILRB4, SETMAR, MICAL1, PDSS1, GNAI2, PPP2R3B, TTN, HELLS, ASF1B, LIMD2, POLA1, BARD1, SGO2, APOBEC3G, STMN1, ORAI2, CCNA2, DCAF1, PTPN22, TDP1, GIMAP8, KIF26B, RRM1, SOX12, FBXO5, EVI2A, NLRP12, BCOR, FADS2, CDC25A, CDC42, SAMSN1, SUV39H1, NKTR, ARHGAP9, TIPE2, EBLN2, RFTN1, SLC25A19, FERMT3, WTAP, RPL27A, RUFY2, DNAJB5, CBX5, RRM2, CD37, HGF, SLA, GRK3, FBXO43, LEPROT, BLM, UNC79, EVI2B, KCNA6, DHX30, SRRT, PRKCB, NLRP13, SAP25, NCKAP1L, PASK, CSTF3, SAFB, WDR76, E2F1, PNN, ARHGAP33, FDXACB1, NRGN, CAPN6, XAB2, ZNF692, EME1, SACS, ACAT2, MAPRE2, LIG1, FANCA, FGFR1, RNASE6, TRAF3IP3, DIAPH3, ZWINT, CXXC1, RASSF5, RBM15, ZNF100, CEP85, RFC3, CNTROB, ESPNL, PAXBP1

Column: main.nxml--gene_2
Genes (120): ZNF589, PHF19, FANCB, RAD54L, VRK1, CXCR4, GTPBP3, ZCCHC18, KIF22, SPC25, GTSE1, SLC25A53, DCAF15, MYLK2, INCENP, SLF1, VKORC1, POLQ, UPB1, ESPL1, BIRC5, ZNF878, MCM2, LILRB1, KIF14, UNC13C, GPR174, TIPE1, HVCN1, GNGT2, DOK3, VASH2, CEP44, ARHGAP19, PRPS1, DDX39A, TESPA1, DNASE1L3, MS4A7, KSR1, MYO18B, AP1M1, LIG1, MIS18A, SFMBT2, ILF3, METTL3, SPAG6, IQSEC3, CDCA8, CFP, SEZ6, SLC4A8, RAG2, TXLNB, SMARCC1, SLC9B2, MYBPC2, PSTPIP1, CACNB2, NCAPG, CPAP, MTR, DNA2, E2F2, HIVEP3, PHRF1, ZNF407, EMILIN1, NUP62, MASTL, FCHSD2, ORC1, FAM216A, CD244, TROAP, ACAP1, AGPAT5, EIF4E2, CCDC28B, MCM5, SASH3, HNRNPL, GAMT, GUCY1A1, OSM, ZKSCAN4, GPR63, LUC7L3, CCNF, CENPE, DOK2, GPATCH11, SRSF2, ORC6, SIRPG, DRAXIN, AGER, PMS1, KIF15, LAX1, IL16, WDR6, ST8SIA5, HJURP, GEMIN4, KRI1, GINS3, BUB3, PLEKHO1, CEP135, SLA, ZNF124, SMAP2, KIF11, CPXM1, KNL1, FUS, KIAA0586, ACAT2

Column: main.nxml--Gene
Genes (38): PRDX5, GSTP1, GPX2, TXN, ENOX2, NOXA1, TXNIP, GPX3, GSR, GSTZ1, GSTA5, PRDX4, TXNDC12, GSTA4, TXNDC9, SOD3, GSTM4, GPX1, DUOX1, SOD2, TXNDC5, GPX5, TXNL4B, GPX8, GSTK1, GSTT2, TXNDC11, PRDX3, DUOX2, PRDX1, GSTT2B, GSTM3, NOXO1, GSTO2, PRDX6, GSTT1, GSS, GPX4

Column: main.nxml--Gene_1
Genes (30): NME8, GSTA2, GSTO1, PRDX2, TXN2, NOX5, TXNDC8, ENOX1, TXNDC16, NOS1, TXNDC15, CAT, SOD1, GSTM2, NOX1, TXNL1, NOS3, NOS2, NOX3, NOX4, GSTM5, GSTA3, TXNL4A, GSTT4, TXNDC2, GSTCD, TXNDC17, GPX6, GPX7, GSTM1

Column: mmc1.docx-0-Gene
Caption: Multimedia component 1
Genes (33): KLF13, TFAP4, KLF3, ELF3, NFAT5, ELF4, TFCP2L1, KLF8, NFX1, TEAD3, TFE3, KLF4, NFE2L1, TFAP2C, E2F5, NFIL3, JUN, NFKBIA, TFAP2A, NFE2, KLF5, TFCP2, NFKBIZ, KLF9, NFXL1, KLF6, KLF11, NFIB, TEAD1, KLF10, KLF7, TFB2M, NFIA

Column: mmc1.docx-0-Gene_1
Caption: Multimedia component 1
Genes (51): E2F7, TFDP2, NFYB, TEAD2, E2F8, E2F6, KLF1, E2F1, ELF1, TEAD4, TP63, KLF16, TRIM28, KLF2, TFDP3, NFATC2, KLF14, TFAP2E, NFIX, NFE2L3, TFAP2D, NFATC1, NFYA, TP73, ELF2, KLF15, KLF17, SP1, NFATC4, NFKBIE, ELF5, NFATC3, NFRKB, TFEC, KLF12, NFKBIB, NF1, TFDP1, NFKB1, NFKB2, NFKBID, E2F3, E2F4, TP53, TFEB, E2F2, TFAM, NFE2L2, NFYC, NFIC, TFAP2B
